Paper: PMC10146417
Source: Rummagene, which extracts columns of genes from supplementary tables. Genes are given as human symbols even where the study used another organism, and not in the table's order.

Column: pharmaceuticals-16-00485.nxml--Target
Caption: miRNAs have the ability to influence the expression of various host- and virus-encoded genes (**Table 1**)  v-miRNAs, their targets, and the malignancies with which they are involvedE-CadherinPTENALK7NDRG1RB and p21PIAS3FOXP1SirtuinERAP1SOX2GRK2SOCS6Epithelium development (RGMA, SHANK3, PAX6, PFN1, WNT4), cell migration (CAV2, ITGAM, PAX6, PTEN, SEMA3F, ULK1), focal adhesion (CAV2, IGF1R, ITGB8, PTEN, PIK3CD), and cancer (CBL, CYCS, FGF7, IGF1R, PTEN, PIK3CD, WNT4).PKNOX1, SP3, XRCC4PPM1ATRIM35
Genes (11): ACVR1C, NDRG1, PIAS3, GRK2, ERAP1, SOCS6, FOXP1, TRIM35, PPM1A, PTEN, SOX2
